Paper: PMC7419576
Gene lists read by software from the paper's tables and supplementary files (Rummagene). Names were converted to human gene symbols, whatever the organism studied; row order is not kept.

Column: Data_Sheet_1.docx-0-Gene
Caption: maintenance disorders were investigated by a panel including 24 genes associated with mtDNA instability (**Supplementary Table 1**)  Click here for additional data file
Genes (24): AFG3L2 CHCHD10 DGUOK DNA2 DNM1L FBXL4 GFER MFN1 MFN2 MGME1 MPV17 OPA1 POLG POLG2 RNASEH1 RRM2B SLC25A4 SPG7 SSBP1 SUCLA2 SUCLG1 TK2 TWNK TYMP

Column: Data_Sheet_1.docx-1-Locus
Caption: maintenance disorders were investigated by a panel including 24 genes associated with mtDNA instability (**Supplementary Table 1**)  Click here for additional data file
Genes (8): MT-ATP6 MT-CO1 MT-CO3 MT-ND1 MT-ND2 MT-ND4 MT-ND5 MT-ND6
